Paper: PMC13524159
Source: Rummagene, which extracts columns of genes from supplementary tables. Genes are given as human symbols even where the study used another organism, and not in the table's order.

Column: v1.xml-Table_1-Isoform
Genes (12): CYP1A1, CYP1A2, CYP2A6, CYP2B6, CYP2C19, CYP2C8, CYP2C9, CYP2D6, CYP2E1, CYP2J2, CYP3A4, CYP3A5
